Paper: PMC10180195
Gene lists read by software from the paper's tables and supplementary files (Rummagene). Names were converted to human gene symbols, whatever the organism studied; row order is not kept.

Column: molecules-28-03908.nxml--Configuration
Caption: between 5 and 10 kcal/mol is observed due to these residues, as shown in **Table 4**  Interaction energies ΔE of the BCC-1-S1AS model systems and amino acidic residues within a distance of 0.5 nmC1C2C3C4C5C6C7C8
Genes (6): C2, C3, C4A, C5, C6, C7
